Source: Rummagene, which extracts columns of genes from supplementary tables. Genes are given as human symbols even where the study used another organism, and not in the table's order.

Genes (15): C5 C4A NDUFA6 C9 NDUFA2 C7 ENPP3 CD80 NDUFA5 C2 ID1 PLEKHM1 C6 NDUFB4 C3
Column: 13059_2015_672_MOESM2_ESM.xlsx-strain-specific_sites-Unnamed_4

Genes (12): NDUFA5 NDUFA2 C3 CD80 C2 NDUFB4 PLEKHM1 ENPP3 C5 C7 C4A C6
Column: 13059_2015_672_MOESM5_ESM.xlsx-RT-qPCR-Unnamed_4

Paper: PMC4491874
